Paper: PMC8789686
Gene lists read by software from the paper's tables and supplementary files (Rummagene). Names were converted to human gene symbols, whatever the organism studied; row order is not kept.

Column: Table_1.xlsx-S1_gene_list_of_the_panel-Gene
Caption: Click here for additional data file
Genes (1016): PLCG2, KDM3B, FRMPD4, IKZF3, FGF14, TBX3, FAT1, PRDM1, SUCLG1, SERPINB4, LRRC7, EWSR1, WNK1, H2BC17, ASMTL, HOXA11, DNMT3A, IL6, FGF4, RNF213, FAP, COL5A3, IKBKE, PLAG1, MYH9, DNAH6, NCOA4, H3-5, LRP6, ROBO3, POM121L12, BCLAF1, EPCAM, CCNB3, H3-3A, DICER1, MLH1, PTPN13, BRD4, FAS, CLTC, PPP6C, TYRP1, PTPRF, TET2, IRF6, CHD9, MAPK3, IDH1, BRWD1, FGFR1, NTHL1, ZFP36L2, POM121, RASA1, CIC, OMD, PREX2, ZFPM2, TMPRSS2, LRP2, OGDH, BTLA, FLT1, PLCB1, GLI1, POT1, SEMA6A, THRAP3, IL21R, VIM, H3C2, NUMA1, BRINP3, FGF3, FLNC, GNA11, PCSK7, H2BC12, EGFR, AXL, NSD1, CUX1, ABRAXAS1, RAF1, HOXA9, KDM6A, CHD8, BCR, MSN, TBL1XR1, TSHZ3, PAX7, VDAC2, CDC73, TLE1, FAT4, AURKB, BCAS1, CASP1, PRKAR1A, CUL3, TRERF1, IGSF10, GPX1, COL5A1, TTF1, USP8, CBR1, RXRA, TOP1, SF3B1, LCP1, CCND1, NR1I2, CSNK2A1, SDHAF2, KDR, TAF1, BRD2, PDILT, CD74, BRD3, SMO, TP53, BIRC3, UBR5, P2RY8, SRGAP3, CSMD3, REL, DUSP22, FOXP1, ERBB3, MDM2, CDH11, HOXC13, ERCC1, JAK1, UGT1A1, PCDH18, NR2F2, GLB1L3, CREBBP, FH, GKN2, SH3PXD2A, NFE2L2, KDM5A, WIPF1, NCAM2, XPO1, FAT2, TCF7L2, PRKDC, PIK3C2A, PIK3R2, SNTG1, C1S, STAG1, KEL, OR4A15, MDM4, H1-2, INPP4B, LSMEM1, IRF2, KLB, CD33, MSH4, TFDP1, WWP1, TSHR, RB1, SLC16A1, EIF3A, FGF23, BCORL1, LGALS8, CBLB, DAXX, PIK3C2G, SVEP1, TUBA3C, CBFB, MET, PRAM1, ABCC1, FLT4, XRCC2, NF1, CSNK1G3, BCL11B, SBDS, F8, FLG, RHEB, PBRM1, STAT3, MKI67, OR2T4, EXT2, GIGYF1, TOP2B, PABPC1, WSCD2, DTX1, TNPO1, NEB, NRAS, CDK13, FANCC, CHD4, CSF1R, TRAF5, SMARCE1, PTCH2, RAD51C, PSMB5, PDK1, HSD3B2, PC, ANKRD27, CASP8, MPL, ATR, COL1A1, ABCG2, EPHA1, MYH11, SYNE1, RUNX1, SLIT2, CADM2, MYH14, INPPL1, H2AC16, FANCD2, RSPO2, USP6, SRGAP1, IMPG1, EPPK1, CNOT3, GMPS, CSF3R, PTPRT, PAX5, PTGS2, MTHFR, ADGRA2, PDE4DIP, ETS1, PLCG1, AHNAK, RET, DOT1L, LIFR, POTEG, NCOR1, HNRNPDL, CSMD1, SMC1B, ESR2, ETV6, CHD1L, ACVR1B, AR, PTPRD, TXNIP, C1QA, TRRAP, ETV5, WT1, NTRK1, PALB2, BCL2L11, HDAC4, PABPC3, CSNK1A1, CTNNB1, WDR90, ASXL2, CDK4, PASK, BCL2L1, STAT1, NPM1, KRTAP5-5, NUP98, MSH2, RHOA, APEX1, EPHB2, CHEK2, SYK, ALB, ALK, PDGFRB, ACVR2A, PARP1, CNTNAP1, NCSTN, NOTCH2, GATA2, NOTCH4, B2M, IFNG, ACVRL1, SEMA3A, NF2, RHOH, CHD6, CARD11, OR11G2, SDHD, FRG1, TOP2A, BARD1, SMURF2, PAG1, BCL2, CRLF2, FYN, SLIT1, UMPS, NTM, FUS, LZTS1, C3orf70, GNAS, MRTFA, HCN1, HSP90AB1, TP53BP1, MACF1, MIB1, ANK3, IGLL5, PLXNA1, EML4, KDM2B, TRIM58, CLSPN, RAD21, CIITA, HOXD13, FGFR4, NOTCH3, P4HB, ARNT, G3BP1, TERT, CEBPA, ARAP3, SMAD2, PAK1, GABRA6, BBS9, MRE11, ATP1A1, CNTNAP5, XBP1, GSTP1, ERRFI1, ARID1A, AFF2, OR4C6, SLC1A2, CYP1B1, CAMTA1, HMCN1, INPP5D, AMOT, GALNT12, ZNF814, GPC3, MLLT3, KCNJ5, CCT6B, HIP1, IFNGR1, UPF3B, ADAMTS5, CDH1, TSC2, MEN1, CDK8, SDHC, ZMAT3, ELAC2, FANCG, TFE3, MNDA, ASCL4, TSHZ2, DNMT1, SETBP1, HERC2, TUSC3, MYCL, CYP1A1, RYR2, HSD3B1, CRYBG3, GFRAL, MECOM, CD22, LRRK2, MAP2K4, SPRR3, ZNF804B, KNSTRN, KIF5B, MCL1, PCK1, IKZF1, YBX1, MN1, GNG2, TUBB3, IGF2R, PMS1, U2AF1, INHBA, DCC, FANCA, PIK3R1, VEZF1, PTPN2, HDAC9, ATRX, SMARCB1, PLAC8, MYBL2, TFDP2, CLDN18, RPGR, TP63, RAD51D, SPTA1, BIRC2, ADAM29, PDCD1LG2, SF1, EPHB4, PMS2, NRXN1, CDKN1A, MLLT6, H2AC11, EZH2, AKT2, TCF12, SERP2, SEC31A, MYC, AKT1, CDKN2B, MMP11, RPTOR, DIS3L2, RPS6KB1, IL6ST, G3BP2, SOD2, EEF1A1, RELN, OR5L2, TGFBR3, WDTC1, TGFBR1, SLC22A2, HGF, PLXNB2, CYP3A4, PLK1, FAM135B, FASLG, ABCA13, FOXA2, DHX9, BRCA2, KIT, ATP2B3, AXIN2, FZD1, FLI1, ERCC2, BCL11A, IDH2, ITGB3, CREB3L1, GUSB, JARID2, SRC, HEY1, GNAQ, ASXL1, FCGR2B, BRSK1, PPP1R17, PSIP1, ATIC, WWP2, PKHD1, BCL2A1, ABL1, NCK1, TTL, EIF4G3, CACNA1E, HSPA8, TLX3, SDHB, ZNF750, MYD88, ARFGEF2, GSK3B, BLM, NCOR2, RANBP2, CHD1, DNAJC11, CILK1, MUTYH, PIK3C2B, IGF1R, KCNQ2, CYLD, NR4A2, ABCC11, FKBP5, ARID4B, ITSN1, RAD51B, AFF3, HECW1, COPS2, MSH6, CDKN1B, TEC, SF3A3, SPEN, CLCC1, CBL, SNX29, ACACA, DLC1, SMC1A, RINT1, CCT3, DOCK7, SF3A1, GRIN2A, SERPINB3, TCF4, CRTC1, CCNA1, ERBIN, PIK3R3, KLF4, NSD3, CD274, ANGPT1, SSX1, CHD3, PER1, ASTN1, PTPRJ, CTLA4, AKAP9, ARID1B, SOX2, PTK2, WNT5A, BCL9, PTPRB, HDAC1, MYH10, FANCM, H2BC5, ANKRD30A, FOXO3, SMAD3, AKT3, IKZF2, H2BC11, DMD, EPAS1, RPL22, EIF2AK3, RAC1, TCP11, ELN, MUC5B, SCUBE2, TCF3, BNC2, PRF1, ANKRD30B, STAT5A, ROBO2, COL5A2, SULT1A1, OBSCN, JAK3, ZC3H11A, CDH23, SUZ12, SOS1, ABCB1, ZNF521, LRP4, BTK, H1-3, ZNF638, MITF, MAGI2, PIK3CA, MDH2, CAPN7, IFITM1, ZFP36L1, WASF3, TYR, SLC34A2, RUNX1T1, TCL1A, CCND3, FCRL4, HSP90AA1, TPR, RHOT1, STAG2, ZFHX3, ACTG1, IL7R, PHF6, NAV3, NTRK3, KALRN, APOBEC3B, CDK12, ABCC2, CDH18, FGF6, BPTF, CACNA1D, SRSF2, PCSK6, INPP4A, MS4A1, GNA12, MTOR, PHF1, XRCC3, TAF15, SLC67A1, ZNF217, ACTG2, PIK3CG, ELF4, BUB1, SMAD4, SETD2, ITK, STK11, RARA, TGM2, LEF1, KAT6B, CYBA, ESR1, EPHA4, ROBO1, MCM3, POLQ, TLR4, ACIN1, AGO3, ACTB, ERG, SHH, CHN1, MGA, IGF2, CPS1, MYB, CTNNA2, SNCAIP, ATP11B, TRIO, FMN2, CCNE1, AFF4, CYP2D6, EMSY, EPHA7, KMT2C, MAML2, ELF1, MAML3, ANKRD36B, BRIP1, PAX3, H2AC6, POLE, DIAPH1, RECQL4, NUTM1, FGFR2, FOXQ1, RUNX2, CLP1, RIT1, ARHGAP35, TBX15, AURKA, TNFAIP3, ADGRL2, FXR1, CSF1, SFPQ, BRAF, NDUFA13, KRAS, MED12, PPARG, EPHB6, EP300, SRSF7, APC, ERBB4, H2AC17, ING1, LPP, WWOX, ARAF, PPM1D, ROCK1, CHEK1, MSH3, DDX5, SLC22A16, PBX1, TP73, OR6F1, HSPD1, RBM10, CTNNA1, MIOS, MAPK1, CDA, NUP210, AXIN1, CYP19A1, FMR1, BMPR2, PRKCB, DDR1, NBPF1, MAP2K1, ASH1L, PTGS1, TAF1L, KLK1, SRD5A2, CNTN1, HCLS1, ZBTB16, EBF1, NOD1, NLRC3, EGR3, PGR, NQO1, ETV1, SOX10, BAZ2B, CD5L, NDRG1, FAM131B, PTPN11, NUP107, NKX3-1, EXT1, GLI3, SLC22A3, CRNKL1, FBXW7, POLR2B, PTPRO, PDCD11, CCND2, ERCC3, MTRR, NCF2, H1-4, USH2A, BCOR, H4C9, DDX3X, MAP2K2, PSMB1, LRP1B, COL26A1, CYP3A5, RAC2, ROS1, FLCN, TLL2, EZR, GLI2, NFATC4, SUFU, POLD1, IL1RAPL1, NFE2L3, CHI3L1, TAL1, EPHA5, TRPC5, GNA13, SUCLG2, ZNF384, HNF1A, GATA3, PTEN, RAD54B, RNF43, CNTN5, PRKAA1, PTPRK, TENM3, POU2AF1, GRB7, SPSB4, DDR2, CTCF, IRS2, YY1AP1, CNOT4, RFC1, VHL, VEGFA, ELOC, ARFGEF1, RBL1, EPC1, RNASEL, MAP3K1, TENT5C, NUTM2A, OPCML, PDGFRA, FCGR2A, HSPH1, ADCY1, EPS15, PRKCI, TRIM24, MAGOH, HOXD11, MAX, ZIC3, DOCK2, CDKN2A, MEF2C, PDCD1, HOXA3, ABL2, FNDC4, PPP2R1A, FGFR3, NCF4, COL2A1, SYNCRIP, HLF, SERPINA7, SETDB1, ELMO1, MLH3, NAP1L1, FOXA1, ERBB2, HOXB13, ARHGAP26, JAK2, PCLO, THBS2, ELL, KAT6A, TCERG1, RICTOR, AMER1, THBS1, PSG2, MSR1, ARID2, CBR3, IFITM3, MYO3A, ATP12A, MMP2, TMEM132D, PAK3, PIK3CB, SOX9, SDHA, NBN, L3MBTL1, PRRX1, NRP2, KMT2A, CASQ2, TYMS, CDK6, LRTM3, DRGX, RSPO3, TBX22, CKS1B, MPO, LRP5, TMEM127, SLX4, GRM3, RGS3, IRF4, DPYD, RYR1, CCT5, UBE2D2, FN1, SEMA3E, MAD1L1, ATM, TNN, EPHA3, DNM2, GSTM5, LAMA2, PRDM16, GAB2, ARHGAP29, TJP1, EPHB1, SI, PTPRU, NSD2, FUBP1, FLT3, PIP5K1A, RASGRP1, SPOP, EME2, PRKN, SIN3A, XRCC1, HRAS, SOX17, PRX, DEK, MNX1, MAP3K13, SGCZ, TGFBR2, PDGFB, RAD51, ECT2L, BMPR1A, LYN, RAB35, MCC, ASPM, CYP2C19, RAD50, BRCA1, DYSF, CDKN2C, KLHL6, MYCN, FOXL2, PTCH1, FCGR3A, CHFR, SMARCA4, SLCO1B3, FGF10, PKD1L2, FAT3, EPOR, CRKL, C8orf34, NTRK2, FCGR1A, NOS3, AFF1, DHX35, NOTCH1, KEAP1, BCL3, CYP2C8, NIN, CYP2A13, TPM3, NCOA2, KDM5C, HOXA13, XPC, TSC1, ELF3, EPHA2, CTNND1, BAP1

Column: Table_1.xlsx-S5_concurrent_exclusive_state-gene1; Table_1.xlsx-S5_concurrent_exclusive_state-gene2
Caption: Click here for additional data file
Genes (37): CDKN2A, ZFHX3, ALK, FAT1, TSC2, RB1, FANCM, EGFR, CDK12, STAG2, ARID1A, CTNNB1, KMT2C, BRCA2, STK11, ARID2, NF1, KMT2A, IGF1R, EP300, EPHB1, FAT2, APC, RBM10, RPTOR, KRAS, LRP1B, PIK3CA, NOTCH3, MED12, SMARCA4, CDK13, BRAF, MAP3K1, EPHA5, TP53, SETD2
